Paper: PMC9511711
Gene lists read by software from the paper's tables and supplementary files (Rummagene). Names were converted to human gene symbols, whatever the organism studied; row order is not kept.

Column: 12885_2022_10104_MOESM1_ESM.docx-0-Gene_name
Caption: method compared to internal control. The detailed sequences of primers were provided in Table S**1**  Additional file 1: Supplementary Table S1. Primers for RT-qPCR. Supplementary Table S2. Nucleotide sequences for transfection. Supplementary Fig. S1. Kaplan-Meier survival curves of ESCC patients with low and high RPL34-AS1 expression. Supplementary Fig. S2. The lncRPL34-AS1-miRNA-mRNA network diagram was screened by miRanda and TargetScan algorithm. Supplementary Fig. S3. The RNA-seq results and ceRNA targets to take the intersection in Venny and DAVID bioinformatic analysis. Fig. S3. Venny and DAVID bioinformatic analysis. A. The intersection mRNA genes of RNA-seq expressed genes and ceRNA targets were displayed in Venny. B. The functional pathways were enriched via DAVID bioinformatics resources. Supplementary Fig. S4. The targeted genes expression after knockdown or overexpression of lncRPL34-AS1 in EC9706 cells. Fig. S4. The targeted mRNAs expression was detected by RT-qPCR. A-B. Downregulation and of upregulation of RPL34-AS1 in EC9706 cells. Data were showed as mean ± SD. *P < 0.05, **P < 0.01. Supplementary Fig. S5. MiR-575 promoted ESCC cells proliferation, migration and invasion in vitro by targeting ACAA2 in EC9706 cells. Fig. S5. MiR-575 acted a promoter of EC9706 cells proliferation, migration and invasion in vitro by targeting ACAA2. A. Relative mRNA expression and protein level of ACAA2 were evaluated by RT-qPCR and western blot analysis in EC9706 cells transfected with the miR-575 mimics. B. CCK-8 assays were performed to determine the ability of proliferation in EC9706 cells transfected with miR-575 mimics, miR-NC, pc-ACAA2, pc-NC, pcACAA2 + miR-NC and pcACAA2 + miR-575 mimics. C. The cell migratory and invasive capabilities were assessed by transwell assays in EC9706 cells transfected with miR-575 mimics, miR-NC, pc-ACAA2, pc-NC, pcACAA2 + miR-NC and pcACAA2 + miR-575 mimics. Scale bar, 50 μm. Data were showed as mean ± SD. *P < 0.05, **P < 0.01. Supplementary Fig. S6. The original blots of images of Fig. 5A. Supplementary Fig. S7. The original blots of images of Fig. 6A. Supplementary Fig. S8. The original blots of images of Fig. S5A
Genes (6): ACAA2, ATP6V0E1, CERS2, INPP5K, NXN, RAPGEF1
